Paper: PMC8141912
Gene lists read by software from the paper's tables and supplementary files (Rummagene). Names were converted to human gene symbols, whatever the organism studied; row order is not kept.

Column: fgene-12-654955.nxml--Transcript
Caption: Japan. Five significantly differentially expressed transcripts were selected (FASN, ACACB, ACAT1, ACAA2, and IL18; **Table 1**)  Reverse transcription quantitative PCR (RT-qPCR) primer sequences and amplification conditionsACACBReverseACAT1ACAA2IL18FASNGAPDH
Genes (6): ACAA2, ACACB, ACAT1, FASN, GAPDH, IL18
